Paper: PMC3712630
Source: Rummagene, which extracts columns of genes from supplementary tables. Genes are given as human symbols even where the study used another organism, and not in the table's order.

Column: v1.xml-Table_1-Unnamed_0
Genes (19): C1QB, C1R, C2, C3, C3AR1, C4A, C4B, C4BPB, C5AR1, C6, C8A, C8B, CD46, CD55, CD59, CFB, CR1, MASP2, MBL2
